Paper: PMC8997447
Gene lists read by software from the paper's tables and supplementary files (Rummagene). Names were converted to human gene symbols, whatever the organism studied; row order is not kept.

Column: cells-11-01086.nxml--Human_Homolog_Involved_in_Autophagy
Caption: understanding of autophagy in fission yeast, with a particular emphasis on the autophagy machinery (**Table 1**)  Autophagy factors in S. pombeULK1FIP200−ATG13ATG101ATG9A/BVPS34VPS15ATG14Beclin 1NRBF2ATG2A/BWIPI2WIPI4ATG12ATG7ATG10ATG5ATG16L1/2LC3 and GABARAPATG4A-DATG3NBR1
Genes (16): ATG10, ATG101, ATG12, ATG13, ATG14, ATG3, ATG5, ATG7, NBR1, NRBF2, PIK3C3, PIK3R4, RB1CC1, ULK1, WDR45, WIPI2
